Paper: PMC5970464
Gene lists read by software from the paper's tables and supplementary files (Rummagene). Names were converted to human gene symbols, whatever the organism studied; row order is not kept.

Column: 12935_2018_571_MOESM3_ESM.docx-0-Gene_list
Caption: Meningioma specimens collected between February 201**3**  Additional file 3: Table S2. Differentially expressed cancer driver genes [66] in individual tumors compared with three normal brain sample data sets, referenced in Gene Expression Omnibus (GEO) submission GSE77259. Values were generated from previously published data sets [64, 65] using Transcriptome Analysis Console v. 4.0
Genes (137): ZBTB20 LATS2 PGR CDKN1A SOS1 RAF1 FGFR2 ERBB4 CDKN1B PTPRD ASXL2 BTG2 SMC3 ATM CDK12 JAK2 ATF7IP RAD21 MYC PLXNB2 ZFP36L1 PLCB4 ABL1 PIK3CB EEF2 MAP2K4 NOTCH2 ERCC2 TGFBR2 RXRA DACH1 GATA3 INPPL1 AKT1 RB1 CDK4 BRCA2 ZFP36L2 IL7R PIK3R1 ACVR2A ERBB3 KIF1A CDKN2A SMAD4 FLNA FAT1 SMARCB1 POLRMT KMT2C ACVR1 MAP3K1 CHD3 MLH1 PSIP1 RET MYCN DIAPH2 BRAF RHOB KLF5 GNA11 PMS2 PPM1D FGFR3 DMD ZFHX3 IDH1 TP53 FBXW7 CASP8 MSH2 ZCCHC12 JAK1 APOB RFC1 EIF1AX ARID5B AJUBA FGFR1 TLR4 SETBP1 KDM6A ARAF PTPRC NFE2L2 TCF7L2 MACF1 TNFAIP3 PIK3CG MYD88 PTCH1 EPHA3 MAP2K1 AMER1 STAG2 PLCG1 BCOR H1-2 CARD11 GNA13 EGR3 MECOM ASXL1 PDGFRA NF2 RHOA KIT CDH1 CCND1 RARA H3-5 EGFR AR MYH9 ESR1 ARID2 TET2 IDH2 KRT222 H1-4 TCF12 APC MET SMAD2 COL5A1 BCL2L11 GNAQ CACNA1A MED12 SPTAN1 FLT3 ERBB2 SMC1A ATXN3 MAPK1 CNOT9
